Gene lists read by software from the paper's tables and supplementary files (Rummagene). Names were converted to human gene symbols, whatever the organism studied; row order is not kept.

Genes (33): KAZN, KIF15, TNKS, PARP2, ARID4B, CLMN, WIPI1, SPOP, GOLGA4, TNKS2, SUPT6H, CKAP2, IQGAP1, EIF4G3, PNO1, EPRS1, KDM6B, AHNAK2, PATJ, MCCC1, NCAPD2, DNAJB1, ZHX1, KIFBP, UEVLD, RBPJ, TPM3, NDUFA11, FLVCR1, L1CAM, SON, TACC2, BZW2
Column: v1.xml-Table_1-Symbol

Paper: PMC4348150
